Paper: PMC9928961
Gene lists read by software from the paper's tables and supplementary files (Rummagene). Names were converted to human gene symbols, whatever the organism studied; row order is not kept.

Column: fonc-13-1089090.nxml--cluster_1
Caption: genes for each cluster were identified by the findmarker function ( Figure 2E , **Table 2**)  Maker gene of clusters in cancerous regionsAL591501.1HLA−GECEL1IGFN1ABHD12BCOL28A1BOK−AS1ALDH1L1MUC15KLK7
Genes (8): SYT13, LY6G6D, SLC1A7, PCK1, LGR6, HR, NPTX2, CKMT1A

Column: fonc-13-1089090.nxml--cluster_2
Caption: genes for each cluster were identified by the findmarker function ( Figure 2E , **Table 2**)  Maker gene of clusters in cancerous regionsAL591501.1HLA−GECEL1IGFN1ABHD12BCOL28A1BOK−AS1ALDH1L1MUC15KLK7
Genes (7): STRIT1, PPBP, PIWIL1, CPED1, CERS4, BAAT, GRM1

Column: fonc-13-1089090.nxml--cluster_3
Caption: genes for each cluster were identified by the findmarker function ( Figure 2E , **Table 2**)  Maker gene of clusters in cancerous regionsAL591501.1HLA−GECEL1IGFN1ABHD12BCOL28A1BOK−AS1ALDH1L1MUC15KLK7
Genes (9): KLK12, CLCA1, PRSS2, ALDH1A1, ITLN1, REG4, AKAP3, REP15, ITLN2

Column: fonc-13-1089090.nxml--cluster_4
Caption: genes for each cluster were identified by the findmarker function ( Figure 2E , **Table 2**)  Maker gene of clusters in cancerous regionsAL591501.1HLA−GECEL1IGFN1ABHD12BCOL28A1BOK−AS1ALDH1L1MUC15KLK7
Genes (9): TCF21, TMEM119, FOXF2, DIO2, WNT2, COL9A1, MOXD1, TAFA5, GRP

Column: fonc-13-1089090.nxml--cluster_5
Caption: genes for each cluster were identified by the findmarker function ( Figure 2E , **Table 2**)  Maker gene of clusters in cancerous regionsAL591501.1HLA−GECEL1IGFN1ABHD12BCOL28A1BOK−AS1ALDH1L1MUC15KLK7
Genes (7): EYA1, LCP1, DMBT1, FFAR4, OLFM2, CYP4X1, ADH1C

Column: fonc-13-1089090.nxml--cluster_6
Caption: genes for each cluster were identified by the findmarker function ( Figure 2E , **Table 2**)  Maker gene of clusters in cancerous regionsAL591501.1HLA−GECEL1IGFN1ABHD12BCOL28A1BOK−AS1ALDH1L1MUC15KLK7
Genes (10): TEK, ADGRG2, KCNT1, NEFL, CT83, CDH16, LCN15, GLRA2, GALNT14, VENTX

Column: fonc-13-1089090.nxml--cluster_7
Caption: genes for each cluster were identified by the findmarker function ( Figure 2E , **Table 2**)  Maker gene of clusters in cancerous regionsAL591501.1HLA−GECEL1IGFN1ABHD12BCOL28A1BOK−AS1ALDH1L1MUC15KLK7
Genes (9): PAEP, ANKRD33, NCCRP1, KLK4, GSDMA, LYPD3, TRPM8, HTN1, EEF1A2

Column: fonc-13-1089090.nxml--cluster_8
Caption: genes for each cluster were identified by the findmarker function ( Figure 2E , **Table 2**)  Maker gene of clusters in cancerous regionsAL591501.1HLA−GECEL1IGFN1ABHD12BCOL28A1BOK−AS1ALDH1L1MUC15KLK7
Genes (5): CA4, BMPER, TM4SF20, SLC16A14, FABP2

Column: fonc-13-1089090.nxml--cluster_9
Caption: genes for each cluster were identified by the findmarker function ( Figure 2E , **Table 2**)  Maker gene of clusters in cancerous regionsAL591501.1HLA−GECEL1IGFN1ABHD12BCOL28A1BOK−AS1ALDH1L1MUC15KLK7
Genes (7): KLK7, ECEL1, COL28A1, IGFN1, ABHD12B, ALDH1L1, MUC15
